Paper: PMC13736727
Source: Rummagene, which extracts columns of genes from supplementary tables. Genes are given as human symbols even where the study used another organism, and not in the table's order.

Column: DataSheet1.pdf-11-Gene
Genes (5): CCL8, IFNB1, IRF1, IRF3, RIGI
